Paper: PMC6683345
Source: Rummagene, which extracts columns of genes from supplementary tables. Genes are given as human symbols even where the study used another organism, and not in the table's order.

Column: 13059_2019_1748_MOESM2_ESM.xlsx-d_Pluripotency_Primers-Unnamed_2
Caption: specific genomic loci. We co-amplified four and six regions of the human BRCA1 and BRCA**2**  Table S2. Primers and loci. Primers used for BART-Seq experiments and the list of reported mutations for 96 patient samples used in the study. (a) Genotyping primers, (b) reported genotypes of the patient samples, (c) primers used with NNN barcodes, (d) pluripotency primers, (e) differentiation primers (XLSX 45 kb)
Genes (11): SOX2 DNMT3B ZFP42 CER1 CCND1 LIN28A POU5F1 NANOG CCNE1 GAPDH B2M

Column: 13059_2019_1748_MOESM2_ESM.xlsx-e_Differentiation_Primers-Unnamed_2
Genes (19): FOXA2 TBXT MIXL1 NANOG MESP1 GAPDH HAND1 NODAL MSX1 ZIC1 GSC CDX2 TBX6 EVX1 HOXA1 PAX3 MSGN1 SOX17 EOMES
